Source: Rummagene, which extracts columns of genes from supplementary tables. Genes are given as human symbols even where the study used another organism, and not in the table's order.

Genes (6): ANKRD44 DENND4C EPS15 LCA5L RAB33B TICAM2
Column: 40659_2023_415_MOESM1_ESM.docx-0-Protein
Caption: and venous dab2 markers was used to distinguish arterial and venous vasculature in zebrafish [**1**]  Additionl file 1: Fig. S1. YULNK-knockdown does not affect formation of arteries. Fig. S2. Silencing of YULINK inhibits capillary tube formation of endothelial cells. Fig. S3. Co-immunoprecipitation of YULINK with its interacting proteins. Fig. S4. Confocal imaging analysis of colocalization of YULINK with its interacting proteins and an endosome marker in HUVECs. Fig. S5. Over-expression of endosome related proteins rescued the phenotype of YULINK-knockdown HUVECs. Fig. S6. A model illustrates the involvement of YULINK in venous-fated angioblast. Table S1. Proteins identified in yeast two-hybrid experiments that interact with YULINK

Paper: PMC9969694
